Paper: PMC4142136
Gene lists read by software from the paper's tables and supplementary files (Rummagene). Names were converted to human gene symbols, whatever the organism studied; row order is not kept.

Column: 12967_2014_230_MOESM4_ESM.docx-0-Table_S3_Genes_Differentially_Expressed_Between_Malignant_and_Non-Malignant_Liver_Tissue
Genes (939): A1BG, A2M, AADAT, ABCA8, ABCB6, ABCC5, ABHD15, ABHD2, ABI3BP, ABLIM3, ACAA1, ACAA2, ACACB, ACADL, ACADM, ACADSB, ACAT1, ACKR3, ACKR5, ACMSD, ACOT12, ACOX1, ACSL1, ACSL4, ACSM3, ADAMTS1, ADAMTS13, ADAMTSL2, ADAMTSL3, ADCY1, ADGRA3, ADGRB3, ADGRE1, ADGRG6, ADGRG7, ADH1A, ADH4, ADK, ADRA1A, AFM, AGBL3, AGPAT4, AGTR1, AGXT, AKAP12, AKR1B10, AKR1C3, AKR1D1, ALDH2, ALDH6A1, ALDH8A1, ALDOB, ALKAL2, ALLC, AMDHD1, ANGPTL1, ANGPTL3, ANGPTL4, ANGPTL6, ANK3, ANKRD27, ANKRD55, ANLN, ANO1, ANXA10, ANXA2, APBA1, APOA5, APOBEC3B, APOF, AQP3, ARAP2, ARFGEF3, ARHGAP18, ARHGAP44, ARHGEF26, ARK2C, ARRB1, ART4, ASAP2, ASL, ASPA, ASPH, ASPM, ASS1, ATAD2, ATF3, ATF5, ATOH8, ATP11C, ATP5MC3, AURKA, AVPI1, AVPR1A, AZGP1, B4GALT1, B4GALT6, BACH2, BBLN, BBOX1, BCAT1, BCHE, BCKDHB, BCO2, BDH2, BHLHE40, BHMT, BIRC5, BKGD, BLNK, BMPER, BOP1, BRD3OS, BTD, BTG2, BUB1B, C11orf96, C12orf75, C1QTNF7, C1R, C1RL, C6, C6orf62, C7, C8A, C8B, C9, CA12, CA2, CAP2, CAT, CBR4, CBS, CCBE1, CCDC3, CCDC34, CCDC71L, CCDC88A, CCL14, CCL4, CCN1, CCNA2, CCNB1, CCNB2, CCNE2, CD109, CD14, CD1D, CD274, CD302, CD5L, CD69, CD8A, CDA, CDC20, CDC37L1, CDC50B, CDC7, CDCA3, CDH1, CDH19, CDHR2, CDK1, CDK5RAP2, CDKN1C, CDKN2A, CDKN2B, CDKN2C, CDKN3, CEBPD, CEMIP, CENPF, CENPK, CENPU, CENPW, CEP41, CETP, CFAP263, CFD, CFP, CFTR, CH25H, CHRDL1, CHRM3, CHST4, CHST9, CIDEB, CISH, CKAP2, CKAP4, CLDN10, CLEC1B, CLEC4G, CLEC4M, CLIC6, CLTRN, CNDP1, CNGA1, CNKSR2, CNTLN, CNTN3, CNTN4, COG2, COL15A1, COL5A2, COL6A6, COLEC10, COLEC11, COX7B, CP, CPAP, CPD, CPEB3, CPED1, CPN1, CPPED1, CR1, CREM, CRHBP, CRISPLD2, CROT, CRYBG2, CSRNP1, CTH, CTHRC1, CTSC, CXCL12, CXCL14, CXCL2, CYFIP2, CYP1A2, CYP26A1, CYP2A7, CYP2B6, CYP2C18, CYP2C19, CYP2C8, CYP2C9, CYP2J2, CYP39A1, CYP3A4, CYP3A43, CYP3A5, CYP3A7, CYP4A11, CYP4A22, CYP4F2, CYP4F3, CYP4V2, DACH1, DAPK1, DBH, DCN, DCPS, DEPDC7, DGAT2, DHODH, DHRS1, DLC1, DLG5, DLGAP5, DLL1, DMD, DMGDH, DNAH12, DNAJC6, DNASE1L3, DNM3, DPF3, DPT, DRC8, DTL, DTNA, DTX1, DUSP1, DUSP10, DUSP2, DUSP5, DUT, DYNC1I1, DYNLT5, E2F7, EBF1, ECM1, ECRG4, ECT2, EDIL3, EDNRB, EGR1, EGR2, EHD3, EID3, EIF5, EME1, EML6, ENAH, ENDOG, ENO3, EPB41L4A, EPB41L4B, EPB41L5, EPCAM, EPHA2, EPHB1, EPHX2, ERLIN1, ERRFI1, ESR1, ESRP1, ESRP2, ETFDH, ETNPPL, ETS2, ETV1, EVA1A, EVC, EXOC3L4, EZH2, F11, F13B, F3, F8, FABP1, FABP5, FAH, FAHD2A, FAM110C, FAM13A, FAM149A, FANCD2, FAT4, FAXDC2, FBP1, FBXO32, FCN2, FCN3, FCRL3, FDX1, FEN1, FERMT1, FERMT2, FETUB, FEZ1, FGB, FGF13, FGFR2, FIGNL1, FLVCR1, FMO2, FNDC5, FNIP2, FOLH1, FOS, FOSB, FOXM1, FOXO1, FREM2, FRMD6, FSD1L, FTCD, FXN, FXYD1, FXYD2, FYB2, G6PC1, GABARAPL1, GABRP, GADD45A, GADD45B, GADD45G, GALNT2, GAREM1, GATA6, GBA3, GBP1, GCDH, GCGR, GCH1, GCNT3, GFRA1, GGPS1, GGT5, GHR, GINS1, GIPC2, GJB2, GJC1, GK, GLDC, GLIS3, GLMP, GLS2, GLT1D1, GLUD1, GLUD2, GLUL, GLYAT, GLYATL1, GM2A, GNAI1, GNAL, GNE, GNMT, GNPNAT1, GOT1, GOT2, GPATCH2, GPC3, GPD1, GPHN, GPLD1, GPM6A, GPR158, GPR171, GPR180, GPRASP1, GPT2, GPX2, GRAMD1C, GRAMD4, GREM2, GSTZ1, GYS2, GZMK, H2AC6, H2AX, H2BC21, H3C1, HAAO, HAL, HAMP, HAO1, HAO2, HAS2, HBB, HDAC6, HGF, HGFAC, HHIP, HMGCS2, HMMR, HOGA1, HOOK1, HOXD8, HPGD, HPX, HRG, HS2ST1, HSD17B2, HTATIP2, ID1, ID2, ID4, IDNK, IDO2, IER2, IGF1, IGF2, IGF2BP3, IGFALS, IGFBP1, IGFBP3, IGL, IGSF3, IL13RA2, IL18R1, IL18RAP, IL1RAP, IL33, IL33R, IL4R, ILDR2, INMT, IPCEF1, IQGAP3, IRX3, ITGA2, ITGA6, ITGA7, ITGA9, ITGB8, ITIH4, IVD, IYD, JCAD, JCHAIN, JUN, JUNB, KAZN, KBTBD11, KCNJ16, KCNJ3, KCNJ8, KCNMA1, KCNN2, KDM8, KIAA1671, KIF11, KIF14, KIF20A, KIF3A, KIF4A, KITLG, KLF10, KLF11, KLF6, KLF9, KLHL15, KLKB1, KLRB1, KLRF1, KMO, KPNA2, KRTCAP3, LAMC1, LARP1B, LCAT, LCN2, LDLR, LEF1, LEPR, LIFR, LIPC, LIPG, LONP2, LONRF3, LPA, LPIN2, LPL, LRRN3, LTAP1, LURAP1L, LY6E, LY9, LYVE1, MAD2L1, MAN1C1, MAP2, MAP2K1, MARCO, MASP1, MASP2, MAT1A, MATR3, MBL2, MBNL2, MCC, MCTP2, MECOM, MELK, MFAP3L, MFAP4, MFSD2A, MKI67, MLEC, MMAA, MMRN1, MMUT, MOGAT2, MPC1, MRAP2, MRC1, MRGPRF, MRO, MS4A1, MSH5, MST1, MT1E, MT1F, MT1G, MT1H, MT1M, MT1X, MT2A, MTARC1, MTARC2, MTHFD1, MTHFD1L, MTMR11, MYO10, MYOM2, N4BP2L1, NAAA, NAMPT, NAT2, NAT8, NAV2, NBPF15, NCAPD2, NCAPG, NDC80, NDRG2, NEB, NEK2, NFIL3, NFKBIZ, NIPAL1, NNMT, NPHP3, NPY1R, NR1I2, NR3C2, NR4A1, NR4A2, NR4A3, NRCAM, NRG1, NTS, NUSAP1, NXF3, OAT, OGDHL, OIT3, OLFML3, ORM1, OSBPL3, P4HA2, PAH, PAIP2B, PALM2AKAP2, PAMR1, PANK1, PAPSS2, PBK, PBLD, PCDH17, PCDH9, PCK1, PCLAF, PCOLCE, PCSK5, PCSK6, PDE7B, PDK4, PDLIM5, PEG10, PELO, PEMT, PER1, PFKFB2, PFKFB3, PGCKA1, PGLYRP2, PHGDH, PHLDA1, PHYH, PI15, PIEZO2, PIK3R1, PIR, PITPNM3, PLAC8, PLCB1, PLCE1, PLCXD3, PLD1, PLIN1, PLIN2, PLPP3, PLPP4, PLSCR4, PODXL, PON3, POU2AF1, POU2AF3, PPID, PPP1R1A, PPP2R1B, PRC1, PRG4, PRKAA2, PRKAG2, PRKDC, PRODH2, PROZ, PRR11, PRR18, PRRG4, PSAT1, PSD3, PSMA5, PSPH, PSRC1, PTGFRN, PTGR1, PTGS2, PTH1R, PTK2, PTN, PTP4A1, PTP4A3, PTTG1, PUS10, PXDC1, PXMP2, PZP, QDPR, RAB17, RAB25, RAB27A, RAB3B, RACGAP1, RAD51AP1, RAPGEF5, RAPH1, RASAL2, RASGEF1B, RBM15, RBM24, RBMS3, RCAN1, RCL1, RDH16, RDH5, RETREG1, RGN, RGS4, RGS5, RIDA, RIPK4, RIPOR3, RMDN2, RNASE4, RND1, RND3, RNF125, RNF43, ROBO1, RORA, RPS27, RRAGD, RRM2, RSPO3, RUMY4, S100A10, SAC3D1, SACK1D, SACS, SAMD4A, SARDH, SATB1, SC5D, SCARA5, SCD5, SDS, SELP, SEMA6D, SERPINA4, SERPINA5, SERPINA6, SERPINB9, SERPINI1, SFN, SGK1, SGO2, SH3RF2, SH3YL1, SHBG, SHMT1, SIK1, SKAP1, SLC10A1, SLC13A5, SLC16A2, SLC19A3, SLC20A1, SLC22A1, SLC22A7, SLC23A2, SLC25A15, SLC25A16, SLC25A18, SLC25A20, SLC25A25, SLC25A27, SLC25A47, SLC26A2, SLC27A2, SLC28A3, SLC2A9, SLC31A1, SLC37A4, SLC38A2, SLC38A4, SLC38A6, SLC39A5, SLC40A1, SLC41A2, SLC44A5, SLC4A4, SLC51A, SLC52A2, SLC7A11, SLC7A2, SLC7A6, SLC9B2, SLCO1B1, SLCO1B3, SLCO4C1, SMAD9, SMC2, SMOC1, SMPX, SOCS2, SOCS3, SORBS1, SORBS2, SORL1, SP5, SPA17, SPATA18, SPATA6L, SPATS2, SPDL1, SPIDR, SPINK1, SPINT2, SPON2, SPP1, SPP2, SPRY2, SPRYD4, SQLE, SQSTM1, SRD5A1, SRD5A2, SRGAP2, SRPX, SRXN1, ST6GAL1, ST6GAL2, STAB2, STARD5, STAT4, STEAP1, STEAP2, STEAP4, STMN1, STOM, STXBP6, SUCLG2, SUCO, SULT1C2, SYNE1, SYNPO2, SYT9, TACSTD2, TAF1A, TARP, TAT, TBC1D16, TBX15, TBXA2R, TCF21, TCIM, TDO2, TDRD6, TEK, TENM1, TENT5C, TFPI2, TGFA, THBD, THBS1, THRSP, THSD7A, THY1, TIAM1, TIGD1, TIMD4, TJP2, TKFC, TKT, TLCD4, TMC4, TMEM164, TMEM200C, TMEM220, TMEM64, TMEM86B, TMPRSS2, TNFRSF10D, TNFRSF17, TNFSF4, TOMM40L, TOP2A, TP53I3, TPX2, TREH, TRIB1, TRIM16, TRIM45, TRIM55, TRIM59, TRIM6, TSLP, TTC36, TTC39A, TUBB2A, TUBE1, TUBG1, TXN, TXNL1, TXNRD1, UAP1, UGDH, UGGT1, UGP2, UGT1A6, UHRF1, UNC93A, UNKL, USP6NL, UTP25, VASH2, VIPR1, VMO1, VNN1, VTN, WWC1, XDH, YPEL2, ZBED8, ZBTB21, ZBTB41, ZFP3, ZFP36, ZFPM2, ZG16, ZGPAT, ZIC1, ZIC2, ZKSCAN3, ZNF232, ZNF280C, ZNF623, ZNF703, ZSCAN25, ZWINT

Column: 12967_2014_230_MOESM5_ESM.docx-0-Table_S4_Differentially_Expressed_Genes_in_Common_Between_Whole_Liver_Tissue_WLT_and_Microdissected_Hepatocytes_LCM
Genes (697): A2M, AADAT, ABCA8, ABCC5, ABHD2, ABLIM3, ACAA1, ACAA2, ACACB, ACADL, ACADSB, ACKR3, ACKR5, ACMSD, ACOT12, ACOX1, ACSL1, ACSL4, ACSM3, ADAMTS13, ADGRA3, ADGRG6, ADGRG7, ADH4, ADK, ADRA1A, AFM, AGBL3, AGPAT4, AKR1B10, AKR1C3, AKR1D1, ALDH6A1, ALDH8A1, ALDOB, ALKAL2, ALLC, AMDHD1, ANGPTL3, ANGPTL4, ANGPTL6, ANK3, ANKRD27, ANKRD55, ANLN, ANO1, ANXA10, ANXA2, APBA1, APOA5, APOBEC3B, APOF, AQP3, ARHGAP18, ARHGAP44, ARHGEF26, ARK2C, ARRB1, ASAP2, ASPA, ASPH, ASPM, ASS1, ATAD2, ATF5, ATOH8, AURKA, AVPR1A, AZGP1, B4GALT1, B4GALT6, BACH2, BBLN, BCAT1, BCHE, BCO2, BDH2, BHMT, BIRC5, BKGD, BLNK, BMPER, BOP1, BRD3OS, BUB1B, C12orf75, C1R, C1RL, C6, C6orf62, C8A, C8B, C9, CA2, CAP2, CBR4, CCBE1, CCDC34, CCN1, CCNA2, CCNB1, CCNB2, CCNE2, CD109, CD14, CD1D, CD5L, CDA, CDC20, CDC37L1, CDC50B, CDC7, CDCA3, CDH1, CDHR2, CDK1, CDKN2A, CDKN2B, CDKN2C, CDKN3, CEMIP, CENPF, CENPK, CENPU, CENPW, CEP41, CETP, CFAP263, CFP, CHRM3, CHST4, CHST9, CIDEB, CISH, CKAP2, CKAP4, CLEC1B, CLEC4G, CLEC4M, CLTRN, CNDP1, CNGA1, CNKSR2, CNTN3, CNTN4, COL15A1, COL6A6, COLEC10, COLEC11, COX7B, CP, CPD, CPEB3, CPN1, CPPED1, CRHBP, CROT, CRYBG2, CSRNP1, CTH, CTHRC1, CTSC, CXCL12, CXCL14, CXCL2, CYFIP2, CYP1A2, CYP26A1, CYP2A7, CYP2B6, CYP2C18, CYP2C19, CYP2C8, CYP2C9, CYP2J2, CYP39A1, CYP3A4, CYP3A43, CYP3A5, CYP3A7, CYP4A11, CYP4A22, CYP4F2, CYP4V2, DACH1, DAPK1, DCN, DEPDC7, DHODH, DHRS1, DLC1, DLG5, DLGAP5, DMGDH, DNAH12, DNAJC6, DNASE1L3, DNM3, DPF3, DRC8, DTL, DTNA, DTX1, DUSP1, DUSP10, DUT, DYNC1I1, DYNLT5, E2F7, EBF1, ECM1, ECT2, EDIL3, EGR1, EHD3, EID3, EIF5, EML6, ENAH, ENO3, EPB41L4A, EPB41L4B, EPB41L5, EPCAM, EPHB1, ERRFI1, ESR1, ESRP1, ESRP2, ETFDH, ETS2, EVC, EXOC3L4, EZH2, F11, FABP1, FABP5, FAM110C, FAM13A, FAM149A, FANCD2, FBP1, FBXO32, FCN2, FCN3, FEN1, FERMT1, FERMT2, FGF13, FGFR2, FIGNL1, FLVCR1, FNIP2, FOLH1, FOS, FOSB, FOXM1, FOXO1, FREM2, FSD1L, FTCD, FXN, FXYD1, FXYD2, FYB2, G6PC1, GADD45A, GADD45B, GADD45G, GALNT2, GAREM1, GBA3, GBP1, GCDH, GCGR, GCH1, GCNT3, GFRA1, GGPS1, GHR, GINS1, GIPC2, GJC1, GK, GLDC, GLMP, GLS2, GLT1D1, GLUL, GLYAT, GLYATL1, GM2A, GNAI1, GNAL, GNE, GNMT, GNPNAT1, GOT1, GOT2, GPC3, GPD1, GPHN, GPM6A, GPR158, GPR180, GPT2, GRAMD1C, GREM2, GSTZ1, GYS2, H2AC6, H2AX, H2BC21, H3C1, HAL, HAMP, HAO1, HAO2, HGF, HGFAC, HHIP, HMGCS2, HMMR, HOGA1, HOOK1, HOXD8, HS2ST1, HTATIP2, ID1, ID2, IDNK, IDO2, IER2, IGF1, IGF2, IGF2BP3, IGFALS, IGFBP3, IGSF3, IL18R1, IL1RAP, IL33R, IL4R, ILDR2, IQGAP3, IRX3, ITGA2, ITGA6, ITGA7, ITGA9, ITIH4, IVD, IYD, JCAD, JCHAIN, JUNB, KAZN, KBTBD11, KCNJ16, KCNJ3, KCNN2, KDM8, KIAA1671, KIF11, KIF14, KIF20A, KIF3A, KIF4A, KITLG, KLF11, KLKB1, KLRF1, KMO, KPNA2, KRTCAP3, LAMC1, LARP1B, LCAT, LCN2, LEF1, LEPR, LIFR, LIPC, LIPG, LONP2, LONRF3, LPA, LPIN2, LPL, LRRN3, LTAP1, LY6E, MAD2L1, MAN1C1, MAP2, MAP2K1, MARCO, MASP1, MASP2, MAT1A, MATR3, MBL2, MBNL2, MCC, MCTP2, MECOM, MELK, MFAP3L, MFSD2A, MLEC, MMAA, MMUT, MOGAT2, MPC1, MRAP2, MRC1, MRGPRF, MRO, MSH5, MST1, MT1E, MT1F, MT1G, MT1H, MT1M, MT1X, MT2A, MTHFD1L, MTMR11, MYO10, MYOM2, N4BP2L1, NAAA, NAMPT, NAT2, NAV2, NBPF15, NCAPD2, NCAPG, NDC80, NDRG2, NEB, NEK2, NFKBIZ, NIPAL1, NPHP3, NPY1R, NR1I2, NRCAM, NRG1, NUSAP1, NXF3, OAT, OGDHL, OIT3, OLFML3, OSBPL3, P4HA2, PAIP2B, PALM2AKAP2, PAMR1, PANK1, PAPSS2, PBK, PBLD, PCDH17, PCK1, PCLAF, PCSK5, PCSK6, PDE7B, PDK4, PDLIM5, PEG10, PELO, PFKFB2, PGLYRP2, PHGDH, PHYH, PI15, PIEZO2, PIK3R1, PIR, PITPNM3, PLAC8, PLCB1, PLCE1, PLD1, PLIN1, PLIN2, PLPP3, PLSCR4, PODXL, PON3, POU2AF3, PPID, PPP1R1A, PPP2R1B, PRC1, PRG4, PRKAA2, PRKAG2, PRKDC, PRODH2, PROZ, PRR11, PRR18, PRRG4, PSD3, PSMA5, PSPH, PTGFRN, PTH1R, PTTG1, PUS10, PXDC1, PZP, RAB25, RAB27A, RAB3B, RACGAP1, RAD51AP1, RAPH1, RASAL2, RASGEF1B, RBM15, RBM24, RBMS3, RCAN1, RCL1, RDH16, RDH5, RETREG1, RGS5, RIDA, RIPK4, RIPOR3, RND3, RNF125, RNF43, ROBO1, RORA, RPS27, RRAGD, RRM2, RSPO3, RUMY4, S100A10, SAC3D1, SACK1D, SACS, SAMD4A, SCARA5, SDS, SEMA6D, SERPINA4, SERPINA5, SERPINB9, SERPINI1, SGO2, SH3RF2, SH3YL1, SHBG, SIK1, SKAP1, SLC10A1, SLC13A5, SLC19A3, SLC20A1, SLC22A1, SLC22A7, SLC23A2, SLC25A15, SLC25A16, SLC25A18, SLC25A20, SLC25A25, SLC25A27, SLC25A47, SLC26A2, SLC27A2, SLC31A1, SLC38A2, SLC38A4, SLC38A6, SLC39A5, SLC41A2, SLC44A5, SLC4A4, SLC51A, SLC52A2, SLC7A11, SLC7A2, SLC7A6, SLC9B2, SLCO1B1, SLCO1B3, SLCO4C1, SMC2, SMPX, SOCS2, SORBS1, SORBS2, SORL1, SPA17, SPATA18, SPATA6L, SPATS2, SPDL1, SPIDR, SPINK1, SPON2, SPP1, SPP2, SPRYD4, SQSTM1, SRD5A1, SRD5A2, SRGAP2, SRXN1, ST6GAL2, STAB2, STAT4, STEAP2, STEAP4, STMN1, STXBP6, SUCO, SULT1C2, SYNE1, TACSTD2, TAF1A, TAT, TBC1D16, TBX15, TBXA2R, TCIM, TDO2, TENM1, TGFA, THBS1, THRSP, THSD7A, TIAM1, TIGD1, TJP2, TKFC, TKT, TLCD4, TMEM164, TMEM64, TMPRSS2, TNFRSF10D, TNFSF4, TOMM40L, TOP2A, TP53I3, TPX2, TRIB1, TRIM16, TRIM45, TRIM59, TRIM6, TTC36, TUBB2A, TUBE1, TUBG1, TXN, TXNL1, TXNRD1, UGGT1, UGP2, UGT1A6, UNC93A, UNKL, UTP25, VASH2, VIPR1, VNN1, WWC1, XDH, YPEL2, ZBED8, ZBTB21, ZBTB41, ZFP3, ZFP36, ZG16, ZGPAT, ZIC1, ZIC2, ZKSCAN3, ZNF232, ZNF280C, ZNF703, ZSCAN25, ZWINT

Column: 12967_2014_230_MOESM6_ESM.docx-0-Table_S5_Differentially_Expressed_Genes_Unique_to_Whole_Liver_Tissue
Genes (242): A1BG, ABCB6, ABHD15, ABI3BP, ACADM, ACAT1, ADAMTS1, ADAMTSL2, ADAMTSL3, ADCY1, ADGRB3, ADGRE1, ADH1A, AGTR1, AGXT, AKAP12, ALDH2, ANGPTL1, ARAP2, ARFGEF3, ART4, ASL, ATF3, ATP11C, ATP5MC3, AVPI1, BBOX1, BCKDHB, BHLHE40, BTD, BTG2, C11orf96, C1QTNF7, C7, CA12, CAT, CBS, CCDC3, CCDC71L, CCDC88A, CCL14, CCL4, CD274, CD302, CD69, CD8A, CDH19, CDK5RAP2, CDKN1C, CEBPD, CFD, CFTR, CH25H, CHRDL1, CLDN10, CLIC6, CNTLN, COG2, COL5A2, CPAP, CPED1, CR1, CREM, CRISPLD2, CYP4F3, DBH, DCPS, DGAT2, DLL1, DMD, DPT, DUSP2, DUSP5, ECRG4, EDNRB, EGR2, EME1, ENDOG, EPHA2, EPHX2, ERLIN1, ETNPPL, ETV1, EVA1A, F13B, F3, F8, FAH, FAHD2A, FAT4, FAXDC2, FCRL3, FDX1, FETUB, FEZ1, FGB, FMO2, FNDC5, FRMD6, GABARAPL1, GABRP, GATA6, GGT5, GJB2, GLIS3, GLUD1, GLUD2, GPATCH2, GPLD1, GPR171, GPRASP1, GPX2, GRAMD4, GZMK, HAAO, HAS2, HBB, HDAC6, HPGD, HPX, HRG, HSD17B2, ID4, IGFBP1, IGL, IL13RA2, IL18RAP, IL33, INMT, IPCEF1, ITGB8, JUN, KCNJ8, KCNMA1, KLF10, KLF6, KLF9, KLHL15, KLRB1, LDLR, LURAP1L, LY9, LYVE1, MFAP4, MKI67, MMRN1, MS4A1, MTARC1, MTARC2, MTHFD1, NAT8, NFIL3, NNMT, NR3C2, NR4A1, NR4A2, NR4A3, NTS, ORM1, PAH, PCDH9, PCOLCE, PEMT, PER1, PFKFB3, PGCKA1, PHLDA1, PLCXD3, PLPP4, POU2AF1, PSAT1, PSRC1, PTGR1, PTGS2, PTK2, PTN, PTP4A1, PTP4A3, PXMP2, QDPR, RAB17, RAPGEF5, RGN, RGS4, RMDN2, RNASE4, RND1, SARDH, SATB1, SC5D, SCD5, SELP, SERPINA6, SFN, SGK1, SHMT1, SLC16A2, SLC28A3, SLC2A9, SLC37A4, SLC40A1, SMAD9, SMOC1, SOCS3, SP5, SPINT2, SPRY2, SQLE, SRPX, ST6GAL1, STARD5, STEAP1, STOM, SUCLG2, SYNPO2, SYT9, TARP, TCF21, TDRD6, TEK, TENT5C, TFPI2, THBD, THY1, TIMD4, TMC4, TMEM200C, TMEM220, TMEM86B, TNFRSF17, TREH, TRIM55, TSLP, TTC39A, UAP1, UGDH, UHRF1, USP6NL, VMO1, VTN, ZFPM2, ZNF623

Column: 12967_2014_230_MOESM7_ESM.docx-0-Table_S6_Differentially_Expressed_Genes_Unique_to_Microdissected_Hepatocytes
Genes (442): AACS, ABCA9, ABCC1, ABCG5, ABHD18, ACLY, ACSL6, ACTN2, ADA, ADAM9, ADAMTS9, ADIRF, AFAP1L1, AFG2A, AGBL2, AIDA, AIF1L, AIFM2, AK3, ALDOA, ANGPT1, ANKRD18A, ANKRD29, ANP32E, AP3M2, APOA1, APOC3, ARF1, ARMCX3, ARPC1A, ARPC1B, ARPC5, ASAP1, ASF1A, ASGR2, ASRGL1, ATOH7, ATP1B3, ATP6V1C1, ATP8B2, AZIN1, B2M, B3GALNT1, B3GNT5, BAG2, BAMBI, BBS12, BBS7, BBX, BCAP31, BCL2L11, BGN, BPNT2, BROX, BTG3, C1orf198, C21orf91, C2orf76, CACYBP, CAMK2B, CAMSAP2, CAND2, CANX, CASK, CBX4, CCDC150, CCDC77, CCT3, CD200, CD58, CD93, CDC42SE2, CDK5, CENPA, CEP55, CEP68, CFHR3, CFL1, CFLAR, CKLF, CLIC1, CLIC5, CLN3, CLN8, CLRN3, CMYA5, CNIH4, COL4A1, COL4A2, COMMD8, CPT1A, CRTAP, CSAD, CSTB, CTSA, CYP4F12, CYTH3, DCK, DCLK1, DDOST, DEPDC1B, DISC1, DKK3, DLAT, DNAJC10, DNAJC25, DPCD, DR1, DST, DSTYK, DTNBP1, DUS4L, DYNLL1, E2F8, EFCAB7, EHBP1, EIF5A2, ELK3, ELOC, ENO1, EPDR1, EPS8L3, F9, FADS1, FAM13C, FAM169A, FAM217B, FAM9B, FAT1, FBXO21, FCGR2B, FGA, FITM1, FKBP11, FLNB, FLT1, FRMD3, FRMD4A, FRZB, GABRB3, GALNT10, GAPDH, GASK1B, GCKR, GGH, GJA1, GLA, GNAO1, GNS, GOLM1, GOLPH3L, GOLT1B, GPATCH4, GPD2, GPR176, GPX1, GRHL1, GRN, GSDMB, GTF2H2, H2AC11, HES1, HEXA, HEY1, HIKESHI, HMGB2, HMGN4, HNRNPU, HOXA13, HOXA3, HSP90AB1, HSPA13, HSPB1, HSPB8, IAPP, IER5, IFT81, IGDCC4, ILF2, IMPDH2, INTS6, IPO11, IRF6, IRF8, ITGAM, JMJD1C, JPT1, KBTBD2, KCNE3, KDM5B, KIAA1217, KIZ, LAMB3, LGALS8, LGSN, LIX1L, LMNA, LMOD1, LONRF2, LOX, LPCAT1, LPCAT2, LPGAT1, LPP, LRP12, LSM4, LY96, LYPLAL1, MAD2L2, MAGI1, MANEAL, MAP4K4, MARCKS, MBD4, MCAM, MCM7, MCTP1, MCUR1, MEOX2, METTL18, MFSD6, MIB1, MIF, MITD1, MORF4L2, MPP7, MPPED2, MPV17, MPZL1, MRAS, MRPS12, MRPS23, MSH2, MTFR2, MTMR2, MTUS1, MXRA5, MYBL1, MYEF2, MYO5A, NANOGNB, NAP1L1, NAT1, NDC1, NDE1, NELFE, NETO2, NEU1, NIBAN1, NLRP1, NME1, NME5, NMRK1, NPL, NREP, NSUN6, NUF2, NUMB, ORMDL2, OSBP, OTUD6B, PALLD, PALM3, PANX2, PAPSS1, PCK2, PDE3B, PDIA6, PDK1, PDZD2, PEA15, PECAM1, PELI1, PHB1, PHLDB2, PIGF, PIK3C2G, PIK3R3, PKHD1, PLCG2, PLG, PNPLA3, POLR3K, PPFIBP1, PPP1R16A, PPP1R2, PPT1, PRCC, PRDX1, PRIM1, PRKRA, PRLR, PROX1, PRPF18, PRSS8, PRTFDC1, PRUNE1, PSMB4, PSME3, PTBP3, PTGIS, PTPN14, PTPRG, RAB29, RAB6A, RAD21, RALA, RALGAPA2, RAN, RAP2A, RBIS, RBP7, RCN2, REG3A, RFC3, RFC4, RFX5, RHEB, RHOA, RHOC, RIT1, RNF157, RRP15, S100A11, S100A6, SAMTOR, SAP30, SCAF4, SCG5, SCNN1A, SCPEP1, SCRN1, SDCBP2, SEC24D, SEMA3G, SEPTIN8, SFR1, SGCE, SGK2, SIK3, SKAP2, SLC16A1, SLC17A9, SLC1A1, SLC1A3, SLC25A43, SLC26A6, SLC2A5, SLC35G2, SLC39A10, SLC8A1, SMAD1, SMAD2, SMARCC1, SMC4, SMOC2, SMYD3, SNN, SOCS5, SORT1, SPAG4, SPARCL1, SPATA13, SPATS2L, SPIRE1, SPTBN1, SSR2, SSUH2, ST3GAL6, STAT3, STAU2, STC1, STIL, STK39, SULT1E1, SWAP70, SYT1, TACC1, TAF10, TAGLN2, TBC1D31, TBCE, TDRP, TEAD2, TET1, TGFB2, THSD4, TIPIN, TMA16, TMED5, TMEM106C, TMEM144, TMEM154, TMEM243, TMEM98, TMOD2, TMTC1, TOMM20, TPM2, TPPP2, TRAF5, TRIP13, TRMT9B, TRPS1, TSEN15, TSPAN5, TTK, TTLL7, TTR, TUBA1B, TUBA1C, TUBB3, TULP3, UBE2C, UBE2D3, USP46, UTP23, UXS1, VARS1, VNN2, VWA5A, VWF, WASF1, WDR1, WDR72, WNT11, YEATS4, YWHAB, ZBTB18, ZBTB26, ZC2HC1A, ZC2HC1C, ZCCHC2, ZFAND5, ZFP1, ZNF107, ZNF174, ZNF521, ZNF704, ZNF738, ZSCAN31, ZSWIM5
